Paper: PMC2940846
Source: Rummagene, which extracts columns of genes from supplementary tables. Genes are given as human symbols even where the study used another organism, and not in the table's order.

Column: 1476-4598-9-232-S2.XLS-Sheet1-Additional_File_2_Predicted_targets_of_hsa-miR-23a_hsa-miR-27a_and_hsa-miR-24_by_TargetScan
Caption: cooperate by targeting the individual genes of the same pathway thus justifying their coexistence [**2**]  Additional file 2Predicted targets of hsa-miR-23a, hsa-miR-27a and hsa-miR-24 by TargetScan. This file contains the list of targets of hsa-miR-23a, hsa-miR-27a and hsa-miR-24 as predicted by the TargetScan. The union of the targets of these three miRNAs is used for bioinformatic analysis as reported in the manuscript  Click here for file
Genes (1889): AAK1, AARS2, ABCA1, ABCB9, ABHD17C, ABHD2, ABL2, ABRAXAS2, ACBD4, ACLY, ACO1, ACSL6, ACSS3, ACTA2, ACTN2, ACVR1B, ACVR1C, ACVR2A, ACVR2B, ADAM19, ADAMTS10, ADAMTS14, ADAMTS5, ADAMTS6, ADAMTSL1, ADAMTSL3, ADCY1, ADCY6, ADCY9, ADD1, ADD3, ADGRG2, ADGRG6, ADGRL2, ADM, ADNP, ADORA1, ADORA2B, ADRA2A, ADRA2B, AEBP2, AFAP1, AFF1, AFF2, AFF4, AGFG1, AGGF1, AGO2, AGPAT1, AGPAT3, AGRN, AICDA, AIDA, AK2, AKAP12, AKIRIN1, AKNA, ALDH1A2, ALDH4A1, ALG9, AMBRA1, AMD1, AMER1, AMMECR1, AMOTL1, AMOTL2, ANGEL1, ANGPT4, ANK1, ANK2, ANKHD1, ANKIB1, ANKRD17, ANKRD50, ANKRD52, ANKS1A, ANO4, ANTXR2, ANXA2, APAF1, APBA1, APBA2, APC, APPBP2, APPL2, AQP11, ARB2A, ARF3, ARF6, ARFGEF1, ARHGAP19, ARHGAP20, ARHGAP26, ARHGAP27, ARHGAP44, ARHGEF5, ARHGEF6, ARID2, ARID3B, ARID5B, ARK2C, ARL4C, ARMC8, ARNT, ARNT2, ARPP19, ARRDC4, ARSB, ARX, ASAH1, ASAP1, ASB15, ASF1A, ASIC1, ASPH, ASXL1, ATAD2B, ATF3, ATG4A, ATP10B, ATP11B, ATP11C, ATP13A2, ATP1B2, ATP2B1, ATP5MC3, ATP6V0A2, ATP6V1A, ATP6V1B2, ATP6V1E1, ATPAF1, ATRN, ATRX, ATXN1, ATXN10, ATXN7L3, AUH, AUTS2, AVL9, AXL, B3GALT2, B3GALT5, B4GALT3, BACE1, BACH2, BAG2, BAHD1, BAK1, BAZ2B, BBC3, BCAN, BCL11A, BCL2L11, BCL2L2, BCL3, BCL7A, BCL9L, BCLAF1, BCORL1, BEND3, BEND4, BET1, BHLHE22, BHLHE41, BICD2, BLCAP, BLOC1S5, BLTP1, BLTP3A, BMF, BMI1, BMP3, BMPR1A, BMPR1B, BMPR2, BNC2, BNIP2, BNIP3L, BORA, BRPF3, BRSK1, BRWD1, BSN, BTAF1, BTBD7, BTG1, BTG2, BTLA, C1GALT1, C1orf21, C1orf52, C2CD2, C2orf69, C3orf52, C5orf15, C6orf120, C6orf47, C6orf62, C8orf58, CA10, CA2, CA7, CABLES2, CABP1, CACHD1, CACNA1A, CACNA1E, CACNA2D3, CACNB2, CACUL1, CALCR, CALCRL, CALD1, CALM3, CAMK2D, CAMSAP2, CAMTA1, CAPN15, CAPN6, CAPN7, CAPRIN1, CAPRIN2, CAPZA2, CARD10, CASC3, CASD1, CASP7, CAVIN2, CBFA2T2, CBFA2T3, CBFB, CBLB, CCDC117, CCDC120, CCDC28B, CCDC6, CCDC71, CCDC82, CCDC92, CCK, CCL7, CCM2, CCND1, CCNG1, CCNH, CCNI2, CCNJ, CCNK, CCNL2, CCNP, CCNT2, CCNYL1, CCSAP, CCT3, CD163, CD164L2, CD28, CD2AP, CDC14B, CDC23, CDC27, CDC40, CDC42, CDC42BPB, CDH11, CDH24, CDH5, CDIP1, CDK18, CDK5R1, CDK6, CDK8, CDKN1B, CDKN1C, CDR2, CDR2L, CDS1, CDV3, CDX2, CDYL, CEBPA, CELF2, CEMIP, CEMIP2, CEP120, CEP135, CEP20, CEP350, CEP63, CERS6, CFDP1, CFL2, CGGBP1, CHD7, CHERP, CHI3L1, CHIC1, CHKA, CHL1, CHMP7, CHRM1, CHST1, CHST10, CHST3, CHST7, CHSY3, CHUK, CIB2, CILK1, CIPC, CITED4, CLASP2, CLCN3, CLCN5, CLCN6, CLDN12, CLK3, CLPP, CLTCL1, CMIP, CMTM4, CNN2, CNN3, CNOT1, CNOT2, CNOT6, CNOT6L, CNOT7, CNR1, CNTNAP2, COG3, COL11A2, COL21A1, COL4A1, COL4A4, COL5A1, COLGALT2, COLQ, CPD, CPEB2, CPEB3, CPEB4, CPLANE1, CPM, CPSF4, CRACDL, CRAT, CREB1, CREBBP, CREBL2, CREBRF, CREBZF, CRISPLD1, CRLF3, CRTAP, CRTC1, CRY2, CS, CSDC2, CSF1, CSNK1G1, CSNK1G3, CSNK2A2, CSRNP1, CSRNP2, CSRP2, CTCF, CTDSP2, CTNNBIP1, CTSC, CTTNBP2NL, CUL3, CXCL12, CXCL5, CYBRD1, CYP1B1, DAB2IP, DACH1, DAGLA, DCAF11, DCAF12, DCANP1, DCBLD2, DCLK3, DCP1A, DCP2, DCUN1D4, DCX, DEDD, DENND10, DENND11, DENND1B, DENND4B, DEPDC1, DEPDC1B, DHX15, DIAPH1, DIO3, DIP2C, DIPK1A, DIRAS1, DIRAS2, DKK2, DLC1, DLD, DLG1, DLG2, DLGAP2, DLGAP3, DLGAP4, DLL4, DLX1, DMBX1, DMRTA2, DMXL1, DNAAF9, DNAJB12, DNAJB9, DNAJC12, DNAJC13, DNAJC27, DNAJC5B, DNAJC6, DND1, DNM3, DOCK3, DOCK7, DOT1L, DPY19L3, DROSHA, DTNA, DTX4, DUSP16, DUSP5, DUSP8, DVL2, DYRK1A, DYRK2, E2F6, E2F7, EBF1, EBF3, ECE1, ECE2, EDA, EDAR, EDARADD, EDEM3, EDNRA, EDRF1, EEA1, EEIG1, EEPD1, EFCAB14, EFNA3, EFNB2, EGLN2, EGR3, EHD3, EHF, EID1, EIF2S2, EIF4EBP2, EIF5, EIF5A2, ELAVL2, ELF2, ELF4, ELF5, ELFN2, ELL, ELL2, ELMOD1, ELOA, ELOVL2, ELOVL3, EML1, EML3, EML4, EN2, ENAH, ENC1, ENPEP, ENTPD5, EOGT, EPAS1, EPB41, EPB41L1, EPB41L4A, EPG5, EPHA8, EPHB2, EPN2, EPS15, ERBB3, ERBB4, ERBIN, ERC2, ERG, ERGIC1, ERI3, ERICH3, ERLIN2, ESRP1, ESRRG, ETNK1, ETV1, EVI5, EXOC3L4, EXOC5, EYA1, EYA4, F3, FAM107B, FAM120C, FAM133B, FAM168B, FAM184A, FAM20B, FAM217B, FAM222A, FAM222B, FAM234B, FAM76B, FAM78A, FAM78B, FAM81A, FAS, FAXDC2, FBLN2, FBLN5, FBN1, FBN2, FBXL14, FBXL19, FBXO10, FBXO11, FBXO33, FBXO45, FBXO46, FBXW4, FBXW7, FCGRT, FGD6, FGF1, FGF11, FGF2, FGFR3, FKBP5, FLNB, FLRT2, FLRT3, FMR1, FNBP1, FNDC3A, FNDC4, FNDC5, FNIP1, FOSB, FOXD2, FOXK1, FOXL2, FOXN3, FOXN4, FOXO1, FOXO4, FOXP2, FOXP4, FRA10AC1, FRAT1, FRAT2, FREM2, FRMD6, FRS3, FRYL, FSCN1, FUCA1, FURIN, FUT4, FUT9, FYB2, FZD4, FZD5, FZD7, G3BP2, G6PC3, GAB2, GABRB2, GABRB3, GABRP, GAD1, GAL3ST3, GALNT1, GALNT12, GALNT7, GARRE1, GATA2, GATA3, GBA2, GCA, GCC1, GCC2, GCFC2, GCNT2, GDF6, GDPD5, GFOD1, GFPT2, GGNBP2, GIGYF1, GIPC1, GJA5, GK5, GLB1L3, GLCE, GLRA2, GLS, GLTP, GLYR1, GNA13, GNB4, GNE, GNG12, GNG2, GNS, GOLGA1, GOLM1, GOLPH3L, GORASP1, GPAM, GPBP1, GPC4, GPD1L, GPD2, GPRC5B, GRAMD1C, GRB2, GREM1, GREM2, GRIA3, GRIA4, GRIK3, GRIN2D, GRK2, GRK6, GRSF1, GSE1, GSPT1, GSPT2, GTF2I, GTPBP1, GUCD1, GXYLT1, GZF1, H2AX, H3-3B, HAPLN1, HAS2, HAS3, HAUS6, HBEGF, HCN4, HDAC7, HEATR5B, HEG1, HELZ, HEXIM1, HIC1, HIC2, HIP1, HIP1R, HIPK2, HIVEP2, HLX, HMGA2, HMGB2, HMGB3, HMGCR, HMGCS1, HMGN2, HNF1B, HNF4G, HNRNPF, HNRNPH3, HNRNPU, HOOK2, HOXA10, HOXA11, HOXA13, HOXA3, HOXA5, HOXB3, HOXB4, HOXB5, HOXB8, HOXC11, HOXC6, HOXD10, HRH1, HS6ST2, HS6ST3, HSP90B1, HSPA12A, HTR2C, HTRA3, HTT, HUNK, HYCC1, HYCC2, HYOU1, ICA1L, ICMT, ICOS, ID3, IGDCC3, IGF1, IGF2BP1, IGFBP5, IGSF8, IHH, IKZF1, IKZF2, IL10, IL11, IL12B, IL17RD, IL1R1, IL21R, IL6R, INAVA, ING5, INPP1, INPP5A, INPP5B, INSIG1, INSM2, INSR, INTS6, INTU, IPCEF1, IPO5, IPO8, IPPK, IRF1, IRF2, IRF4, IRS1, IRS2, ISCA2, ISL1, ISM1, ITGA2, ITGA3, ITGA5, ITGAL, ITSN2, IYD, JADE1, JADE3, JAK1, JAM3, JARID2, JAZF1, JCAD, JMJD1C, JMY, KBTBD8, KCMF1, KCNIP4, KCNJ1, KCNJ2, KCNK2, KCNK3, KCNK5, KCNMB2, KCTD21, KCTD4, KDM4A, KDM4B, KDM6A, KDM7A, KHNYN, KHSRP, KIAA1549, KIAA1549L, KIF21B, KIF3A, KITLG, KLF12, KLF3, KLF8, KLHL1, KLHL24, KLHL28, KLHL3, KLHL31, KLHL5, KMT2C, KMT5A, KMT5B, KMT5C, KPNA1, KPNA3, KPNA4, KPNA6, KPNB1, KRAS, LAMC1, LAMP1, LANCL1, LARP4, LASP1, LBH, LBR, LDLR, LDLRAD4, LEP, LHFPL2, LHFPL6, LHX4, LIFR, LIMD1, LIMD2, LIMK1, LIMK2, LIN28B, LIN54, LIN7C, LIPH, LITAF, LMAN2, LMBR1L, LMNB2, LMOD3, LMTK2, LONRF1, LONRF2, LPAR1, LPAR6, LPCAT1, LPIN1, LPIN2, LPL, LPP, LRAT, LRATD2, LRCH2, LRFN2, LRIG1, LRP5, LRP6, LRRC4, LSM12, LUC7L, LYPD3, LYPLA1, LYPLA2, M6PR, MAB21L2, MACF1, MADD, MAF, MAGEB2, MAGI1, MAGI2, MAGI3, MAGOHB, MAL2, MAML1, MAN2A1, MAN2A2, MANEAL, MAP1B, MAP2K4, MAP2K7, MAP3K1, MAP3K12, MAP3K14, MAP3K20, MAP3K3, MAP3K4, MAP3K5, MAP3K9, MAP4, MAP4K4, MAP7, MAP7D1, MAPK14, MAPK1IP1L, MAPK7, MAPK8IP3, MAPKAPK3, MAPRE1, MAPT, MARCKS, MARCKSL1, MARK4, MAST3, MAT1A, MAT2A, MATN3, MATR3, MBD6, MBNL3, MBOAT1, MBOAT7, MBTD1, MCFD2, MCM3AP, MDFI, MDFIC, MDGA1, MED13, MED14, MEF2C, MEIS1, MEIS2, MEOX1, MEPCE, MET, MEX3A, MEX3C, MFHAS1, MFSD2A, MGAT4A, MIA2, MIA3, MICU3, MIDN, MIER1, MIER2, MIER3, MIMS2, MITF, MIX23, MKX, MLEC, MMD, MMP13, MMP14, MN1, MNT, MOB1B, MOB3C, MOGS, MON2, MOSPD3, MPI, MRC1, MRC2, MRTFB, MSI1, MSL1, MSL2, MSMO1, MTF1, MTHFR, MTM1, MTMR10, MTMR14, MTMR3, MTMR4, MTMR9, MTSS1, MTSS2, MTURN, MVB12B, MXI1, MYCBP, MYCT1, MYH1, MYH10, MYH2, MYH4, MYO5C, MYO6, MYT1, N4BP1, N4BP2L1, NAA15, NAA50, NABP1, NACC1, NACC2, NAIF1, NAP1L1, NAP1L3, NAP1L5, NAV2, NCALD, NCAM1, NCAN, NCBP1, NCBP3, NCKAP5L, NCOA1, NCOA5, NCOA6, NCOA7, NCS1, NDFIP2, NDRG4, NDST1, NDUFA3, NDUFS4, NECAP1, NECTIN2, NEDD4, NEDD4L, NEFL, NEFM, NEGR1, NEK4, NEK6, NEMP1, NEO1, NET1, NEUROD2, NEUROD4, NEXMIF, NF1, NFASC, NFAT5, NFIB, NFIX, NFKBID, NFX1, NFXL1, NGFR, NHERF1, NHS, NIN, NIPAL4, NIPSNAP1, NKAIN1, NKTR, NKX2-1, NKX3-2, NLGN4X, NLGN4Y, NLK, NOL4, NOVA1, NPAT, NPEPPS, NPR3, NPTXR, NR1D2, NR2C2, NR2F2, NR2F6, NR5A1, NR5A2, NR6A1, NRBF2, NREP, NRGN, NRIP2, NRK, NRP1, NRP2, NRXN3, NTN1, NUAK1, NUAK2, NUDT21, NUFIP2, NUP153, NUP210, NUP50, NXF1, NXT2, OAF, OBI1, OGT, OLA1, OLFM3, ONECUT2, OPA1, OPHN1, OPN5, ORMDL1, OSBP, OSBPL10, OSBPL11, OSBPL8, OTP, OTUB1, OTUD4, OTUD5, OTULIN, OTX2, PADI1, PAIP2, PAIP2B, PAK2, PAK4, PAK6, PALM2AKAP2, PALS1, PAN3, PANK1, PAPPA, PAQR3, PAQR9, PARD6B, PARD6G, PATZ1, PAX9, PBRM1, PCDH10, PCDH17, PCDH19, PCDHA1, PCDHA10, PCDHA11, PCDHA12, PCDHA13, PCDHA2, PCDHA3, PCDHA4, PCDHA5, PCDHA6, PCDHA7, PCDHA8, PCDHAC1, PCDHAC2, PCGF3, PCLO, PCNX1, PDCD4, PDE3A, PDE3B, PDE4B, PDE7B, PDE8B, PDGFA, PDGFRA, PDGFRB, PDHX, PDIA5, PDIA6, PDK1, PDK4, PDLIM5, PDPK1, PDPN, PDS5B, PDXDC1, PDZK1IP1, PEA15, PEAK1, PEDS1, PEDS1-UBE2V1, PEG10, PELI2, PELI3, PER1, PER2, PEX19, PFKFB4, PGAP1, PGGT1B, PGM2L1, PGR, PGRMC2, PHACTR2, PHB1, PHC1, PHC2, PHF13, PHF19, PHF21B, PHF23, PHLPP2, PIANP, PICALM, PIGS, PIK3CD, PIK3R3, PIKFYVE, PIM1, PIM2, PIP4K2B, PIP5K1B, PISD, PITPNA, PITPNM2, PJA1, PKIA, PKN2, PKNOX1, PKNOX2, PKP4, PLAA, PLAG1, PLAGL1, PLAGL2, PLAU, PLCH1, PLCL2, PLCXD3, PLEKHA6, PLEKHH1, PLEKHH2, PLEKHJ1, PLEKHO2, PLK2, PLK3, PLOD2, PLPBP, PLPP3, PLPPR2, PLXND1, PMAIP1, PML, PNISR, PNKD, PNMA2, PNMA8A, PNRC1, PNRC2, POGLUT1, POGLUT3, POGZ, POLR3G, POM121, POM121C, POPDC1, POU2F3, PPARA, PPARG, PPARGC1A, PPIF, PPIL6, PPM1H, PPM1K, PPME1, PPP1CB, PPP1CC, PPP1R12A, PPP1R13B, PPP1R16B, PPP2R3A, PPP2R5E, PPP3CA, PPP3R1, PPP4R3B, PPP4R4, PRDM1, PRDM10, PRDM16, PRDM2, PRDX3, PRICKLE2, PRKAA2, PRKCA, PRKCD, PRKCE, PRKCH, PRKD3, PRKRIP1, PRKX, PRMT6, PROK2, PRP4K, PRPF19, PRR3, PRRC2B, PRRC2C, PRRG1, PRSS35, PRSS8, PRTG, PSKH1, PSMA1, PTAR1, PTCH1, PTDSS2, PTEN, PTGDR, PTGER3, PTGER4, PTGFR, PTGFRN, PTGR3, PTHLH, PTP4A2, PTPN11, PTPN3, PTPRB, PTPRD, PTPRF, PTPRJ, PTPRT, PURA, PURB, PWWP2A, PXDN, PXK, PXN, QKI, QSER1, RAB11FIP1, RAB11FIP2, RAB14, RAB20, RAB35, RAB39B, RAB3IL1, RAB4B, RAB5B, RAB5C, RAB8A, RAB8B, RAD23B, RAD9B, RAI14, RALA, RALGPS1, RALYL, RANBP10, RAP1A, RAP1B, RAP2B, RAP2C, RAPGEF2, RARA, RARG, RASA1, RASSF5, RBBP4, RBBP5, RBL2, RBM12B, RBM25, RBM47, RBPMS2, RC3H1, RCAN2, RCBTB1, RCHY1, RCN1, RCOR1, RCOR3, REEP1, REEP2, RELN, REPS1, REPS2, RER1, RESF1, RET, RETREG3, RGPD5, RGS1, RGS17, RGS6, RHBDL1, RIMS2, RIMS4, RIPOR2, RIT1, RMND5A, RNF11, RNF111, RNF138, RNF139, RNF141, RNF144A, RNF182, RNF2, RNF207, RNF38, RNF43, RNF8, RNGTT, RO60, ROBO2, RPGRIP1L, RPIA, RPN1, RPN2, RPS6KA5, RPS6KB1, RRAS2, RREB1, RRP15, RS1, RSBN1, RSBN1L, RSPO3, RTF1, RUBCN, RUFY2, RUNDC3A, RUNX1, RUNX1T1, RUNX2, RUVBL2, RXRA, RYBP, S100PBP, S1PR1, SAFB, SAFB2, SAMD10, SAMD12, SATB1, SATB2, SBF2, SCAF11, SCML1, SCML2, SCN2A, SCN3B, SCRT2, SDCBP, SEC14L1, SEC23IP, SEC24A, SECISBP2, SEH1L, SELENON, SEMA3B, SEMA4A, SEMA4B, SEMA4G, SEMA5A, SEMA6A, SEMA6D, SEMA7A, SENP1, SERBP1, SERP1, SERTAD1, SERTAD2, SESN1, SESN2, SET, SETD2, SETX, SFRP1, SFRP4, SFSWAP, SFXN2, SFXN4, SFXN5, SGCD, SGK1, SGMS1, SGPP1, SH2B3, SH2D2A, SH3BGR, SH3BGRL2, SH3PXD2A, SH3RF1, SHANK3, SHB, SHC4, SHE, SHROOM2, SIPA1L3, SIRPA, SIX4, SKIDA1, SLC10A7, SLC12A2, SLC12A6, SLC16A10, SLC16A2, SLC16A6, SLC19A2, SLC1A1, SLC1A2, SLC1A3, SLC24A3, SLC25A25, SLC25A36, SLC25A4, SLC25A44, SLC25A53, SLC35A3, SLC35F1, SLC35F3, SLC35F4, SLC36A2, SLC38A1, SLC38A4, SLC39A10, SLC39A11, SLC39A13, SLC41A1, SLC4A4, SLC5A3, SLC68A1, SLC6A1, SLC6A14, SLC6A6, SLC71A1, SLC7A1, SLC7A11, SLC7A6, SLC7A6OS, SLC9A4, SLCO5A1, SLITRK1, SMAD2, SMAD5, SMARCC1, SMC5, SMCHD1, SMCR8, SMG6, SMOC2, SMPD3, SMS, SMYD5, SNAI1, SNAP25, SNN, SNTB1, SNX13, SNX18, SNX22, SNX27, SNX30, SNX5, SOCS4, SOCS6, SOS1, SOST, SOWAHA, SOX11, SOX7, SOX8, SP1, SP6, SP7, SPATA2, SPCS2, SPIDR, SPIN1, SPOCK1, SPOPL, SPRING1, SPRY2, SPSB1, SPSB4, SPTLC2, SPTSSB, SPTY2D1, SREK1IP1, SRGAP2, SRGAP3, SRL, SRPK1, SRRM2, SRSF1, SS18L1, SS18L2, SSH2, SSR1, SSTR1, SSX2IP, ST14, ST3GAL2, ST3GAL6, ST6GALNAC3, ST7L, ST8SIA1, STAB2, STAC, STAG1, STAT5B, STC2, STIM2, STIMATE, STING1, STK10, STK32A, STK35, STK39, STK4, STK40, STRADB, STRBP, STX12, STX16, STX17, STX1A, STX5, STX6, STYK1, SUCO, SURF4, SUSD6, SUZ12, SV2A, SWT1, SYDE1, SYNGAP1, SYNJ1, SYNPO2, SYNRG, SYP, SYS1, SYT1, SYT4, SZRD1, TAB3, TAF7L, TANC2, TAOK1, TAPT1, TARDBP, TBC1D12, TBC1D22B, TBC1D4, TBC1D9, TBKBP1, TBP, TBR1, TCEANC2, TCERG1, TCF7, TCIM, TEAD1, TENM1, TENM4, TENT4A, TENT4B, TENT5A, TENT5C, TENT5D, TET1, TET3, TFAP2B, TFPI, TFPI2, TGFA, TGFBR1, TGFBR2, TGFBR3, TGIF1, TGOLN2, THAP12, THAP2, THRB, TIGIT, TIMM13, TIPRL, TJP1, TJP2, TLK1, TLK2, TLL1, TLN2, TLNRD1, TM2D3, TMBIM6, TMCC1, TMCC3, TMED5, TMED7, TMEM109, TMEM115, TMEM121B, TMEM123, TMEM131L, TMEM161B, TMEM165, TMEM170B, TMEM248, TMEM25, TMEM263, TMEM266, TMEM268, TMEM38B, TMEM50B, TMEM64, TMEM9, TMEM92, TMEM9B, TMOD1, TMPO, TMPRSS7, TMSB10, TMTC2, TMUB1, TMX1, TNFAIP3, TNFAIP6, TNFRSF19, TNKS, TNKS2, TNPO1, TNRC18, TNRC6A, TNRC6B, TNS1, TOP1, TOX, TOX3, TP53INP1, TPST1, TRAPPC6B, TRAPPC8, TRDMT1, TRIB1, TRIB3, TRIM2, TRIM23, TRIM46, TRIM63, TRIOBP, TRMT5, TRPC4AP, TRPS1, TRRAP, TSC1, TSC22D2, TSC22D3, TSHR, TSHZ1, TSHZ3, TSLIG3A, TSPAN12, TSPAN14, TSPYL4, TSPYL5, TTC39A, TTC7B, TUSC2, TXNDC15, TXNRD1, UACA, UAP1, UBA6, UBAP2, UBE2D1, UBE2D3, UBE2K, UBE2N, UBE2NL, UBE2O, UBE2R2, UBE2V1, UBE2W, UBE4A, UBFD1, UBL3, UBR1, UBR5, UNC13C, UNKL, UQCC1, URGCP, USF3, USP2, USP24, USP25, USP30, USP31, USP42, USP45, USP46, USP5, USP53, USP6NL, UTP25, UVRAG, VANGL1, VANGL2, VAPA, VAPB, VAV2, VAV3, VCF1, VCP, VCPIP1, VDR, VEGFC, VGLL3, VPS26B, VRK3, VTI1A, VTI1B, VXN, WASF3, WASHC4, WASL, WBP1L, WBP2, WBP4, WDR36, WDR37, WDR7, WDTC1, WHAMM, WIPF2, WIZ, WNK1, WNK3, WNT3A, WNT4, WSB1, WSCD1, WTAP, WWC2, XIAP, XPO1, XTBD1, XYLT1, YBX2, YES1, YOD1, YPEL2, YPEL3, YWHAB, YWHAG, ZBTB10, ZBTB18, ZBTB2, ZBTB34, ZBTB39, ZBTB44, ZC3H12B, ZC3H12C, ZC3H6, ZC4H2, ZCCHC14, ZCCHC2, ZCCHC24, ZDBF2, ZEB1, ZER1, ZFAND3, ZFHX3, ZFHX4, ZFP14, ZFP2, ZFP36, ZHX1, ZIC1, ZIC4, ZIC5, ZKSCAN2, ZMYM2, ZMYM3, ZMYM4, ZNF106, ZNF138, ZNF148, ZNF217, ZNF267, ZNF274, ZNF280C, ZNF287, ZNF292, ZNF385A, ZNF395, ZNF420, ZNF423, ZNF516, ZNF518A, ZNF532, ZNF572, ZNF579, ZNF608, ZNF609, ZNF652, ZNF654, ZNF655, ZNF697, ZNF710, ZNF783, ZNF793, ZNF800, ZNF827, ZNF839, ZNRF3, ZRANB1, ZXDA, ZXDB, ZXDC, ZYG11B, ZZZ3

Column: 1476-4598-9-232.nxml--Gene_Name
Caption: cooperate by targeting the individual genes of the same pathway thus justifying their coexistence [**2**]  The common genes among the predicted target genes of miRNAs of miR-23a~27a~24-2 cluster in TargetScanADAM19ADAMTS6CSNK1G1EBF3KPNA3LIMK2NCOA1NLKPLEKHH2RAP1BSOCS6
Genes (11): ADAM19, ADAMTS6, CSNK1G1, EBF3, KPNA3, LIMK2, NCOA1, NLK, PLEKHH2, RAP1B, SOCS6
